Gene lists read by software from the paper's tables and supplementary files (Rummagene). Names were converted to human gene symbols, whatever the organism studied; row order is not kept.

Genes (260): ABCG1, ABI3, ACAA2, ACOT7, ACP1, ACSF3, ADCY3, ADGRE1, ADGRG1, ADGRL1, AGA, AKIRIN2, ALAD, AMN1, AMPD3, APAF1, APBB1, ARHGAP1, ASH2L, ATG4D, ATOSB, ATP10A, BCL2, BRI3, BTK, C1orf21, C3AR1, C4orf33, CALHM2, CAMK1, CCR7, CD244, CD40, CD74, CD79B, CDK17, CDK9, CENATAC, CEP68, CHD1L, CHST14, CISH, CITED2, CLK4, CLPB, CMKLR1, CNST, COL9A2, CPLANE1, CREB3, CSK, CTSW, CTTN, CUL4A, CX3CR1, CXCR3, CYFIP2, DHRS3, DHX8, DMAC1, DNAJC21, DOK2, DUSP3, DYNC2I2, E2F2, ECE1, EFHD2, EFNB1, EHMT2, EID3, EIF3M, ELOVL6, ESD, ETFDH, FAM217B, FASLG, FBXO9, FGR, FRAT2, FUT8, GALM, GARRE1, GATAD2A, GK5, GLYCTK, GNPTAB, GORASP1, GPR35, GPX1, GRINA, GSAP, GSS, GTPBP1, HCLS1, HDAC6, HDGFL2, HENMT1, HERPUD1, HES4, HLA-DMA, HNRNPR, HRAS, ICAM2, IDI1, IFNLR1, IFT88, IL2RB, IRF4, ITGA6, ITGAL, ITIH4, JCHAIN, KAT2B, KIF21B, KIFC2, KLHDC2, KMT5C, LAIR1, LEF1, LIX1L, LRFN4, LSM6, LTBP3, MAFB, MAL, MAP3K8, MAP4K1, MAPK11, MBNL1, MGST1, MLLT1, MTA1, MTFR1L, MTSS1, MYBL1, MYC, MYSM1, NCKAP5L, NETO2, NMNAT1, NMUR1, NPM3, NSF, NUP35, NUSAP1, OAZ2, OXSR1, PALM2AKAP2, PANX2, PCYT1A, PDCL3, PDE7A, PDE8A, PDK2, PERP, PGK1, PIK3CG, PIP4K2A, PLAGL2, PLIN5, PLVAP, PLXNA3, POLR3C, PPA1, PPP1R16B, PRAG1, PRDX2, PRKCQ, PRPS2, PTGER2, PTGIR, PTPN4, PWWP3A, RAB8B, RANBP10, RAP2A, RASSF5, RBL1, RBM47, RCAN3, RECK, RGL4, RGS3, RMDN2, RMI2, RNF123, RNF144A, RPIA, RPUSD3, RRAGD, S100A11, S1PR5, SAMSN1, SASH3, SEC61B, SEL1L3, SENP6, SESN1, SFMBT1, SFXN3, SH2B3, SLC14A1, SLC39A13, SLCO4C1, SLF1, SLIRP, SMARCD3, SMOX, SNAP47, SNX9, SORBS3, SPCS1, SPRYD3, SSBP3, SSPN, SSR1, STAM, STARD9, STOM, STT3A, STX4, STXBP3, TAMM41, TBX21, TCF7L2, TCOF1, TDRD3, TES, TGFBR1, TMEM204, TMEM65, TNFRSF8, TP53INP1, TRAF4, TRAPPC6A, TRIM32, TSPAN3, TXNDC9, UBE2G1, UBE2H, UHRF2, UQCC1, UROS, USP6NL, UTRN, VMP1, WBP1, WDFY1, WDR55, WIPI1, XCL2, ZKSCAN8, ZNF101, ZNF354A, ZNF395, ZNF467, ZNF655, ZNF703, ZNF813, ZSWIM6
Column: 10875_2025_1971_MOESM6_ESM.xlsx-Table_S5_Outrider_Results_for_G-Unnamed_17

Genes (1744): A2M, ABL1, ACKR2, ACKR3, ACKR4, ACOD1, ACP5, ACTG1, ACTR2, ACTR3, ADA, ADAM15, ADAM17, ADAM8, ADAMDEC1, ADAMTS13, ADAR, ADARB1, ADCY7, ADGRB1, ADGRE1, ADGRE2, ADGRE5, ADORA2B, AGER, AHR, AICDA, AIF1, AIM2, AIRE, AKAP1, AKAP8, AKIRIN2, AKT1, ALCAM, ALOX15, ALOX5, ALPK1, AMBP, ANG, ANGPT1, ANKHD1, ANKRD17, ANXA1, ANXA3, AP1G1, AP3B1, APBB1IP, APCS, APLF, APLN, APOA1, APOA2, APOA4, APOBEC3A, APOBEC3B, APOBEC3C, APOBEC3D, APOBEC3F, APOBEC3G, APOBEC3H, APOE, APOL1, APP, APPL1, APPL2, AQP4, ARG1, ARG2, ARHGEF2, ARID5A, ARL8B, ARRB2, ASCL2, ASS1, ATAD3A, ATAD5, ATAT1, ATG12, ATG5, ATP1B1, ATP6V0A2, ATP7A, AURKB, AXL, AZGP1, AZI2, AZU1, B2M, BACH2, BAG6, BANF1, BANK1, BATF, BAX, BCAR1, BCL10, BCL2, BCL3, BCL6, BCR, BECN1, BIRC2, BIRC3, BLK, BLNK, BMI1, BMP6, BMPR1A, BMX, BPI, BPIFA1, BPIFB1, BPIFB3, BPIFC, BRAF, BRCC3, BRD2, BRD4, BST1, BST2, BTK, BTLA, BTN1A1, BTN2A1, BTN2A2, BTN3A1, BTN3A2, BTN3A3, BTNL2, BTNL3, BTNL8, BTNL9, C1QA, C1QB, C1QBP, C1QC, C1R, C1RL, C1S, C2, C3, C3AR1, C4A, C4B, C4BPA, C4BPB, C5, C5AR1, C5AR2, C6, C7, C8A, C8B, C8G, C9, CACNB3, CACNB4, CACTIN, CADM1, CALCOCO2, CALM1, CAMK2A, CAMK4, CAMP, CARD11, CARD8, CARD9, CASP1, CASP4, CASP6, CASP8, CAV1, CBL, CBLB, CCDC92, CCL1, CCL11, CCL13, CCL14, CCL15, CCL16, CCL17, CCL18, CCL19, CCL2, CCL20, CCL21, CCL22, CCL23, CCL24, CCL25, CCL26, CCL27, CCL28, CCL3, CCL3L1, CCL3L3, CCL4, CCL4L1, CCL5, CCL7, CCL8, CCR1, CCR10, CCR2, CCR3, CCR4, CCR5, CCR6, CCR7, CCR8, CCR9, CCRL2, CD14, CD160, CD164, CD177, CD180, CD19, CD1A, CD1B, CD1C, CD1D, CD1E, CD2, CD200, CD200R1, CD209, CD22, CD226, CD24, CD244, CD247, CD27, CD274, CD276, CD28, CD2AP, CD300A, CD300LF, CD33, CD36, CD38, CD3D, CD3E, CD3G, CD4, CD40, CD40LG, CD46, CD47, CD55, CD58, CD59, CD5L, CD6, CD68, CD7, CD70, CD74, CD79A, CD79B, CD80, CD81, CD83, CD84, CD86, CD8A, CD8B, CD8B2, CD96, CDC37, CDC42, CDC42EP2, CDC42EP4, CDH17, CEACAM1, CEACAM8, CEBPB, CEBPG, CEP63, CERT1, CFB, CFD, CFH, CFHR1, CFHR2, CFHR3, CFHR4, CFHR5, CFI, CFP, CGAS, CH25H, CHGA, CHID1, CHIT1, CHST4, CHUK, CIITA, CITED1, CLC, CLCF1, CLDN1, CLEC10A, CLEC12B, CLEC2A, CLEC4A, CLEC4C, CLEC4D, CLEC4E, CLEC4G, CLEC4M, CLEC5A, CLEC6A, CLEC7A, CLNK, CLPB, CLU, CMKLR1, CMTM3, CNIH1, CNOT7, CNPY3, CNR1, CNR2, COL3A1, COLEC10, COLEC11, COLEC12, CORO1A, CPLX2, CPTP, CR1, CR1L, CR2, CRACR2A, CRCP, CREBBP, CRHR1, CRIP1, CRIPTO, CRISP3, CRK, CRKL, CRP, CRTAM, CSF1, CSF1R, CSF2, CSF2RB, CSF3, CSK, CSNK1A1, CST7, CST9, CST9L, CTLA4, CTNNBL1, CTSC, CTSG, CTSH, CTSK, CTSL, CTSS, CTSV, CTSW, CUEDC2, CX3CL1, CX3CR1, CXCL1, CXCL10, CXCL11, CXCL12, CXCL13, CXCL14, CXCL16, CXCL2, CXCL3, CXCL5, CXCL6, CXCL8, CXCL9, CXCR1, CXCR2, CXCR3, CXCR4, CXCR5, CXCR6, CYBA, CYBB, CYBC1, CYLD, CYP11B1, CYP27B1, CYREN, CYRIB, CYSLTR1, CYSLTR2, DAB2IP, DAPK1, DAPK3, DBNL, DCLRE1C, DCST1, DDX1, DDX21, DDX3X, DDX60, DEFA1, DEFA1B, DEFA3, DEFA4, DEFA5, DEFA6, DEFB1, DEFB104A, DEFB104B, DEFB105A, DEFB105B, DEFB106A, DEFB106B, DEFB107A, DEFB107B, DEFB108B, DEFB110, DEFB112, DEFB113, DEFB114, DEFB115, DEFB116, DEFB118, DEFB119, DEFB121, DEFB123, DEFB124, DEFB125, DEFB126, DEFB127, DEFB128, DEFB131A, DEFB131B, DEFB132, DEFB134, DEFB135, DEFB136, DEFB4A, DENND1B, DGKZ, DHX15, DHX16, DHX33, DHX36, DHX58, DHX9, DLL1, DMBT1, DNAJB9, DNASE1, DNASE1L3, DNASE2, DOCK10, DOCK11, DOCK2, DPP8, DRD2, DTX3L, DTX4, DUS2, DUSP10, DUSP22, DUSP3, DYSF, EBAG9, EBI3, ECM1, ECSIT, EDA, EDN1, EIF2AK2, EIF2AK4, EIF2B1, EIF2B2, EIF2B3, EIF2B4, EIF2B5, EIF4E2, ELANE, ELF1, EMP2, ENDOD1, ENDOU, ENPP1, ENPP2, ENPP3, ENTPD7, EOMES, EP300, EPG5, EPHB2, EPRS1, EPX, ERAP1, ERAP2, ERBIN, ERCC1, EREG, ERMAP, ESR1, ETS1, EXO1, EXOSC3, EXOSC6, EXOSC9, EXT1, EZR, F12, F2, F2RL1, FADD, FAM3A, FAS, FASLG, FAU, FBXL2, FBXO38, FBXO9, FCAMR, FCAR, FCER1A, FCER1G, FCER2, FCGR1A, FCGR2A, FCGR2B, FCGR2C, FCGR3A, FCGR3B, FCGRT, FCHO1, FCMR, FCN1, FCN2, FCN3, FCRL2, FCRL3, FCRL4, FCRL5, FCRL6, FCRLA, FCRLB, FER, FERRY3, FES, FFAR2, FFAR3, FGA, FGB, FGL1, FGL2, FGR, FKBP1A, FLNB, FLOT1, FOSL1, FOSL2, FOXF1, FOXJ1, FOXP1, FOXP3, FPR1, FPR2, FPR3, FRK, FTH1, FURIN, FUT7, FYB1, FYB2, FYN, FZD5, G3BP1, G3BP2, GAB2, GALP, GAPDH, GAPT, GARIN5A, GATA1, GATA2, GATA3, GATA6, GBF1, GBP1, GBP2, GBP3, GBP4, GBP5, GBP6, GBP7, GCH1, GCSAM, GCSAML, GEM, GFER, GFI1, GIGYF2, GNL1, GNLY, GP2, GPATCH3, GPER1, GPI, GPLD1, GPR108, GPR151, GPR15LG, GPR17, GPR183, GPR31, GPR32, GPR33, GPR65, GPRC5B, GPS2, GPX1, GRAMD4, GRB2, GRN, GRP, GSDMD, GSDME, GSN, GTPBP1, GZMA, GZMB, GZMM, H2BC10, H2BC11, H2BC12, H2BC12L, H2BC21, H2BC4, H2BC6, H2BC7, H2BC8, HAMP, HAVCR2, HCFC2, HCK, HCST, HDAC4, HERC5, HEXIM1, HFE, HHLA2, HK1, HLA-A, HLA-B, HLA-C, HLA-DMA, HLA-DMB, HLA-DOA, HLA-DOB, HLA-DPA1, HLA-DPB1, HLA-DQA1, HLA-DQA2, HLA-DQB1, HLA-DQB2, HLA-DRA, HLA-DRB1, HLA-DRB3, HLA-DRB4, HLA-DRB5, HLA-E, HLA-F, HLA-G, HLX, HMCES, HMGB1, HMGB2, HMGB3, HMGN2, HMHB1, HMSD, HPRT1, HPX, HRAS, HRG, HRH2, HSP90AA1, HSPA1A, HSPA1B, HSPA8, HSPD1, HTN3, ICAM1, ICOS, ICOSLG, IDO1, IFI16, IFI27, IFI35, IFI44, IFI44L, IFI6, IFIH1, IFIT1, IFIT2, IFIT3, IFIT5, IFITM1, IFITM2, IFITM3, IFNA1, IFNA10, IFNA13, IFNA14, IFNA16, IFNA17, IFNA2, IFNA21, IFNA4, IFNA5, IFNA6, IFNA7, IFNA8, IFNAR1, IFNAR2, IFNB1, IFNE, IFNG, IFNGR1, IFNGR2, IFNK, IFNL1, IFNL2, IFNL3, IFNL4, IFNLR1, IFNW1, IGF1R, IGL, IGLL1, IGLL5, IGSF6, IKBKB, IKBKE, IKBKG, IL10, IL10RB, IL12A, IL12B, IL12RB1, IL13, IL13RA2, IL15, IL16, IL17A, IL17B, IL17F, IL17RA, IL18, IL18BP, IL18R1, IL18RAP, IL19, IL1A, IL1B, IL1R1, IL1R2, IL1RAP, IL1RN, IL2, IL20RB, IL21, IL21R, IL23A, IL23R, IL25, IL27, IL27RA, IL2RA, IL2RB, IL2RG, IL3, IL31RA, IL32, IL33, IL33R, IL34, IL36A, IL36B, IL36G, IL36R, IL36RN, IL37, IL38, IL4, IL40, IL4I1, IL4R, IL5, IL5RA, IL6, IL6R, IL6ST, IL7, IL7R, IL9, IL9R, ILRUN, INAVA, INPP5D, INPPL1, INS, IPO5, IPO7, IRAK1, IRAK1BP1, IRAK2, IRAK3, IRAK4, IRF1, IRF3, IRF4, IRF5, IRF7, IRF8, IRGM, ISG15, ISG20, ITCH, ITFG2, ITGA4, ITGAD, ITGAL, ITGAM, ITGB2, ITGB6, ITGB7, ITGB8, ITK, ITM2A, JAG1, JAK1, JAK2, JAK3, JAM3, JCHAIN, JUNB, KARS1, KAT5, KCNJ8, KCNN4, KDM5D, KDM6B, KHDRBS1, KIF5B, KIR2DL1, KIR2DL3, KIR2DL4, KIR2DS1, KIR2DS2, KIR2DS5, KIR3DL1, KIR3DS1, KIT, KLHL6, KLK3, KLK5, KLK7, KLRB1, KLRC1, KLRC2, KLRC3, KLRC4, KLRC4-KLRK1, KLRD1, KLRF2, KLRG1, KLRK1, KMT2A, KMT5B, KMT5C, KRT1, KRT16, KRT6A, KYNU, LACC1, LAG3, LAIR1, LAMP1, LAMP3, LAPTM5, LAT, LAT2, LAX1, LBP, LCK, LCN2, LCP1, LCP2, LEAP2, LEF1, LEP, LFNG, LGALS1, LGALS3, LGALS4, LGALS9, LGR4, LIF, LIG4, LILRA1, LILRA2, LILRA3, LILRA4, LILRA5, LILRA6, LILRB1, LILRB2, LILRB3, LILRB4, LILRB5, LIME1, LIMK1, LIPA, LITAF, LOC102723407, LOC102724971, LOXL3, LPXN, LRCH4, LRP1, LRP8, LRRC14, LRRC19, LSM14A, LST1, LTA, LTB, LTB4R, LTBR, LTF, LY75, LY86, LY9, LY96, LYAR, LYN, LYPLAL1, LYST, LYZ, MAD2L2, MADCAM1, MALT1, MAP2K4, MAP2K6, MAP2K7, MAP3K1, MAP3K14, MAP3K5, MAP3K7, MAP4K2, MAPK1, MAPK10, MAPK14, MAPK8, MAPK9, MAPKAPK2, MAPKAPK3, MARCHF1, MARCHF2, MARCHF8, MARCO, MARK4, MASP1, MASP2, MATR3, MAVS, MBL2, MBP, MCM3AP, MCOLN1, MCOLN2, MDK, MED1, MEF2C, MEFV, MEN1, METTL3, MFHAS1, MFNG, MICA, MICB, MID2, MIF, MILR1, MKRN2, MLH1, MMP12, MMP3, MNDA, MOG, MORC3, MPEG1, MPL, MR1, MRC1, MRGPRX2, MS4A1, MS4A2, MSH2, MSH3, MSH6, MSRB1, MST1R, MTOR, MUC7, MUL1, MX1, MX2, MYB, MYD88, MYL11, MYO1C, MYO1G, MZB1, N4BP1, N4BP3, NAGK, NAGLU, NAIP, NBN, NCF1, NCF2, NCK1, NCKAP1L, NCOR2, NCR1, NCR3, NCR3LG1, NDFIP1, NECTIN1, NECTIN2, NEDD4, NEK7, NEURL3, NFAM1, NFATC2, NFE2L2, NFIL3, NFKB1, NFKB2, NFKBIA, NFKBID, NFKBIL1, NFKBIZ, NHEJ1, NINJ1, NKG7, NKX2-3, NLRC3, NLRC4, NLRC5, NLRP1, NLRP10, NLRP2, NLRP2B, NLRP3, NLRP4, NLRP6, NLRP9, NLRX1, NMB, NMBR, NMI, NOD1, NOD2, NONO, NOP53, NOS2, NOTCH1, NOTCH2, NPLOC4, NPY5R, NQO1, NR1D1, NR1H2, NR1H3, NR1H4, NR4A3, NRROS, NSD2, NUB1, OAS1, OAS2, OAS3, OASL, OPRD1, OPRK1, OPTN, ORAI1, OSM, OTOP1, OTUB1, OTUD4, OTUD7B, OTULIN, P2RX7, PADI4, PAG1, PAK1, PAK2, PAK3, PANX1, PARK7, PARP1, PARP14, PARP3, PARP9, PAWR, PAXIP1, PCBP2, PCK1, PDCD1, PDCD1LG2, PDE12, PDE4B, PDE4D, PDIA3, PDP2, PDPK1, PECAM1, PELI1, PELI3, PF4, PF4V1, PGC, PGLYRP1, PGLYRP2, PGLYRP3, PGLYRP4, PHB1, PHB2, PHF14, PHPT1, PI3, PIANP, PIGR, PIK3AP1, PIK3CA, PIK3CD, PIK3CG, PIK3R1, PIK3R2, PIK3R3, PIK3R5, PIK3R6, PJA2, PKHD1L1, PKN1, PLA2G1B, PLA2G2D, PLA2G2F, PLA2G3, PLA2G4A, PLA2G5, PLA2G6, PLCG1, PLCG2, PLCL2, PLD2, PLD4, PLEC, PLEKHA1, PLEKHM2, PLK2, PLPP4, PLPP6, PLSCR1, PML, PMS2, PNMA1, PNP, POLB, POLL, POLQ, POLR3A, POLR3B, POLR3C, POLR3D, POLR3E, POLR3F, POLR3G, POLR3H, POLR3K, POU2AF1, POU2F2, PPARG, PPBP, PPP1R14B, PPP2CA, PPP2R3C, PPP3CB, PPP6C, PQBP1, PRAM1, PRDM1, PRDX1, PRF1, PRG2, PRG3, PRG4, PRKCB, PRKCD, PRKCE, PRKCH, PRKCQ, PRKCZ, PRKD1, PRKD2, PRKDC, PRKRA, PRNP, PRR7, PRSS2, PRSS3, PRTN3, PSEN1, PSG9, PSMA1, PSMB10, PSMB4, PSPC1, PSTPIP1, PTAFR, PTGDR, PTGDR2, PTGDS, PTGER4, PTK2, PTK2B, PTK6, PTPN1, PTPN11, PTPN2, PTPN22, PTPN6, PTPRC, PTPRD, PTPRJ, PTPRS, PTX3, PUM1, PUM2, PVR, PVRIG, PXDN, PYCARD, PYDC1, PYDC2, PYDC5, PYHIN1, RAB11FIP2, RAB17, RAB20, RAB27A, RAB29, RAB2B, RAB43, RAB44, RAB7B, RABGEF1, RAC2, RAET1E, RAET1G, RAET1L, RAF1, RAG1, RAG2, RAP1GAP, RAP1GAP2, RAPGEF3, RAPGEF4, RARA, RARRES2, RASGRP1, RBCK1, RBM14, RBM47, RBP4, RBPJ, RC3H1, RC3H2, REG1A, REG1B, REG3A, REG3G, REL, RELA, RELB, RFPL1, RFPL2, RFPL3, RFPL4A, RFPL4AL1, RFTN1, RFX1, RGCC, RGS1, RHBDF2, RIF1, RIGI, RIOK3, RIPK2, RIPK3, RNASE2, RNASE3, RNASE4, RNASE6, RNASE7, RNASE8, RNASET2, RNF125, RNF135, RNF166, RNF168, RNF170, RNF185, RNF19B, RNF31, RNF34, RNF8, ROMO1, RORA, RORC, RPL13A, RPL30, RPL39, RPS19, RPS3, RPS6KA3, RPS6KB1, RSAD2, RTN4, S100A12, S100A13, S100A14, S100A7, S100A8, S100A9, S1PR4, SAMD9, SAMHD1, SAMSN1, SANBR, SARM1, SASH3, SBNO2, SCAP, SCART1, SCIMP, SCN11A, SCNN1B, SDHAF4, SEC14L1, SECTM1, SELENOS, SEMA3C, SEMA4A, SEMA4D, SEMA7A, SEMG1, SEMG2, SENP7, SERINC3, SERINC5, SERPINB4, SERPINB9, SERPING1, SETD2, SFPQ, SFTPD, SH2B2, SH2D1A, SH2D1B, SHB, SHFL, SHLD1, SHLD2, SHLD3, SHMT2, SIGLEC10, SIN3A, SIPA1, SIRPA, SIRT1, SIRT2, SIT1, SKAP1, SKP2, SLA2, SLAMF1, SLAMF6, SLAMF7, SLAMF8, SLAMF9, SLC11A1, SLC15A2, SLC15A3, SLC15A4, SLC18A2, SLC22A13, SLC22A5, SLC26A6, SLC30A8, SLC39A10, SLC39A6, SLC46A2, SLC7A5, SLPI, SMAD3, SMAD6, SMAD7, SMCR8, SMIM30, SMPD1, SMPDL3B, SNAP23, SNCA, SNX4, SOCS3, SOCS5, SOS1, SP100, SP2, SPAG11A, SPAG11B, SPG21, SPHK2, SPI1, SPINK5, SPIRE1, SPN, SPNS2, SPON2, SPPL2A, SPPL2B, SPPL3, SPRR2A, SQSTM1, SRC, SRMS, SRPK1, SRPK2, SSC5D, ST3GAL1, ST6GAL1, STAP1, STAT1, STAT2, STAT3, STAT4, STAT5B, STAT6, STING1, STK11, STMP1, STOML2, STX4, STX7, STX8, STXBP1, STXBP2, STXBP3, STXBP4, SUCNR1, SUPT6H, SUSD4, SVEP1, SWAP70, SYK, SYNCRIP, TANK, TAP1, TAP2, TARBP2, TARM1, TASL, TAX1BP1, TBK1, TBKBP1, TBX21, TCF12, TCF3, TCF7, TCIM, TCIRG1, TEC, TENM1, TESPA1, TF, TFE3, TFEB, TFRC, TGFB1, TGFB2, TGFB3, TGFBR3, THBS1, THEMIS, THEMIS2, THY1, TICAM1, TICAM2, TIFA, TIPE2, TIRAP, TKFC, TLR1, TLR10, TLR2, TLR3, TLR4, TLR5, TLR6, TLR7, TLR8, TLR9, TMBIM6, TMED1, TMEM106A, TMEM126A, TMEM33, TMEM43, TMEM45B, TMEM98, TMIGD2, TNF, TNFAIP1, TNFAIP3, TNFRSF11A, TNFRSF13B, TNFRSF13C, TNFRSF14, TNFRSF17, TNFRSF1B, TNFRSF21, TNFRSF4, TNFSF10, TNFSF11, TNFSF12, TNFSF13, TNFSF13B, TNFSF14, TNFSF15, TNFSF18, TNFSF4, TNFSF8, TNFSF9, TNIP1, TNIP2, TNIP3, TOLLIP, TOMM70, TP53, TP53BP1, TRA, TRAF2, TRAF3, TRAF3IP2, TRAF3IP3, TRAF4, TRAF6, TRAFD1, TRAT1, TRB, TREM1, TREM2, TREML1, TREML4, TREX1, TRIL, TRIM10, TRIM11, TRIM13, TRIM14, TRIM15, TRIM21, TRIM22, TRIM23, TRIM25, TRIM26, TRIM27, TRIM28, TRIM29, TRIM3, TRIM31, TRIM32, TRIM34, TRIM35, TRIM38, TRIM4, TRIM40, TRIM41, TRIM43, TRIM43B, TRIM48, TRIM49, TRIM49B, TRIM49C, TRIM49D1, TRIM49D2, TRIM5, TRIM51, TRIM51G, TRIM56, TRIM58, TRIM59, TRIM6, TRIM62, TRIM64, TRIM64B, TRIM64C, TRIM65, TRIM68, TRIM7, TRIM77, TRIM8, TRIML1, TRIML2, TRPM4, TSC1, TSLP, TSPAN6, TTC4, TTLL1, TTLL12, TUBB, TUBB4B, TWIST1, TXK, TYK2, TYRO3, TYROBP, UAP1, UBA7, UBASH3A, UBD, UBE2J1, UBE2K, UBE2L6, UBE2N, UBE2W, UBL7, UBQLN1, UFD1, ULBP1, ULBP2, ULBP3, UMOD, UNC13D, UNC93B1, UNG, USP14, USP15, USP17L2, USP18, USP20, USP27X, USP29, USP38, USP44, USP50, VAMP2, VAMP3, VAMP7, VAMP8, VAV1, VAV2, VAV3, VIM, VNN1, VPREB1, VPREB3, VPS26B, VSIG4, VSIR, VTCN1, VTN, WAS, WDFY1, WDR41, WFDC10A, WFDC10B, WFDC11, WFDC12, WFDC13, WFDC2, WFDC3, WFDC5, WFDC9, WNK1, WNT5A, WRNIP1, XBP1, XCL1, XCL2, XCR1, XIAP, XRCC4, XRCC5, XRCC6, YES1, YTHDF2, YTHDF3, YWHAE, YWHAZ, YY1, ZAP70, ZBP1, ZBTB1, ZBTB7B, ZC3H12A, ZC3HAV1, ZCCHC3, ZDHHC1, ZDHHC11, ZDHHC12, ZDHHC18, ZDHHC5, ZFPM1, ZNF683, ZNFX1, ZNRF1, ZNRF4, ZP3, ZP4, ZPBP2, ZYX
Column: 10875_2025_1971_MOESM8_ESM.xlsx-immune_response-Unnamed_4

Genes (826): A2M, ABCC1, ABCD1, ABCD2, ABCF1, ABHD12, ACE2, ACER3, ACKR1, ACKR2, ACOD1, ACP5, ACVR1, ADA, ADAM8, ADAMTS12, ADCY1, ADCY7, ADCY8, ADGRE2, ADGRE5, ADIPOQ, ADM, ADORA1, ADORA2A, ADORA2B, ADORA3, AFAP1L2, AGER, AGR2, AGT, AGTR1, AGTR2, AHR, AHSG, AIF1, AIM2, AIMP1, AKNA, AKT1, ALOX15, ALOX5, ALOX5AP, ANO6, ANXA1, AOAH, AOC3, AP3B1, APCS, APOA1, APOD, APOE, APOL2, APOL3, APP, APPL1, APPL2, AREL1, ARMH4, ARNT, ASH1L, ASS1, ATAT1, ATM, ATRN, AXL, AZU1, B4GALT1, BAP1, BCL6, BCR, BDKRB1, BDKRB2, BIRC2, BIRC3, BLNK, BMP2, BMP6, BMPR1B, BPGM, BRCC3, BRD4, BST1, BTK, C1QA, C1QTNF12, C1QTNF3, C2CD4A, C2CD4B, C3, C3AR1, C4A, C4B, C5, C5AR1, C5AR2, CALCA, CAMK1D, CAMK2N1, CAMK4, CARD16, CARD18, CARD8, CARD9, CASP1, CASP12, CASP4, CASP5, CCL1, CCL11, CCL13, CCL14, CCL15, CCL16, CCL17, CCL18, CCL19, CCL2, CCL20, CCL21, CCL22, CCL23, CCL24, CCL25, CCL26, CCL3, CCL3L1, CCL3L3, CCL4, CCL4L1, CCL5, CCL7, CCL8, CCN3, CCN4, CCR1, CCR2, CCR3, CCR4, CCR5, CCR6, CCR7, CCRL2, CD14, CD163, CD180, CD200, CD200R1, CD200R1L, CD28, CD2AP, CD36, CD40, CD40LG, CD44, CD47, CD5L, CD6, CD68, CD81, CD96, CDH5, CDO1, CEBPA, CEBPB, CELA1, CELF1, CERS6, CHI3L1, CHIA, CHID1, CHST1, CHST2, CHST4, CHUK, CLEC7A, CLOCK, CLU, CMA1, CMKLR1, CNR1, CNR2, CNTF, COL6A1, CPTP, CREB3L3, CRH, CRHBP, CRP, CSF1, CSF1R, CSNK1A1, CSRP3, CST7, CTNNBIP1, CTSC, CUEDC2, CUL3, CX3CL1, CX3CR1, CXCL1, CXCL10, CXCL11, CXCL13, CXCL17, CXCL2, CXCL3, CXCL5, CXCL6, CXCL8, CXCL9, CXCR2, CXCR3, CXCR4, CXCR6, CYBA, CYBB, CYLD, CYP19A1, CYP26B1, CYSLTR1, DAB2IP, DAGLA, DAGLB, DDT, DDX3X, DEFB114, DHRS7B, DHX33, DHX9, DNASE1, DNASE1L3, DPEP1, DROSHA, DUOXA1, DUOXA2, DUSP10, ECM1, EDNRB, EGFR, EIF2AK1, EIF2AK2, ELANE, ELF3, ELF4, ENPP3, EPHA2, EPHB2, EPO, ESR1, ETS1, EXT1, EXTL3, EZH2, F11R, F12, F2, F2R, F2RL1, F3, F8, FABP4, FANCA, FANCD2, FASN, FBXL2, FCER1A, FCGR1A, FCGR2A, FCGR2B, FCGR2C, FCGR3A, FCGR3B, FEM1A, FFAR2, FFAR3, FFAR4, FGR, FKRP, FN1, FNDC4, FOLR2, FOS, FOSL1, FOSL2, FOXF1, FOXP1, FOXP3, FPR1, FPR2, FPR3, FURIN, FUT4, FUT7, FXR1, FYN, GATA3, GBA1, GBP2, GBP5, GGT1, GGT5, GHRL, GHSR, GIT1, GNAT2, GPER1, GPR17, GPR31, GPR32, GPR33, GPR4, GPR68, GPRC5B, GPS2, GPSM3, GPX1, GRN, GSDMD, GSTP1, H2BC1, HAMP, HAVCR2, HCK, HDAC4, HDAC5, HDAC9, HGF, HIF1A, HK1, HLA-DRB1, HLA-E, HMGB1, HMGB2, HMOX1, HNRNPA0, HP, HRH1, HRH4, HSPA8, HSPG2, HYAL1, HYAL2, HYAL3, IDO1, IER3, IFI16, IFI35, IFNA2, IFNG, IFNGR1, IFNGR2, IGF1, IKBKB, IKBKG, IL10, IL10RA, IL10RB, IL12B, IL13, IL15, IL16, IL17A, IL17B, IL17C, IL17D, IL17F, IL17RA, IL17RC, IL17RE, IL18, IL18R1, IL18RAP, IL1A, IL1B, IL1R1, IL1R2, IL1RAP, IL1RN, IL2, IL20, IL20RB, IL21, IL22, IL22RA1, IL22RA2, IL23A, IL23R, IL25, IL27, IL2RA, IL31RA, IL33, IL33R, IL34, IL36A, IL36B, IL36G, IL36R, IL36RN, IL37, IL38, IL4, IL4R, IL5, IL5RA, IL6, IL6R, IL6ST, IL9, INS, IRAK2, IRF3, IRF5, IRGM, ISL1, ITCH, ITGAL, ITGAM, ITGB1, ITGB2, ITGB6, ITIH4, JAK2, JAM3, KARS1, KCNJ8, KDM4D, KDM6B, KIT, KLF4, KLKB1, KLRG1, KNG1, KPNA6, KRT1, KRT16, LACC1, LARGE1, LAT, LBP, LDLR, LEP, LETMD1, LGALS1, LGALS2, LGALS9, LIAS, LILRA5, LILRB4, LIPA, LOXL3, LPCAT3, LPL, LRFN5, LRP1, LRRC19, LRRK2, LTA, LTB4R, LXN, LY75, LY86, LY96, LYN, LYZ, MACIR, MAP2K3, MAP3K7, MAPK13, MAPK14, MAPK7, MAPK8, MAPK9, MAPKAPK2, MAPT, MARK4, MAS1, MAVS, MBL2, MCPH1, MDK, MEFV, MEP1B, METRNL, MFHAS1, MGLL, MGST2, MIF, MKRN2, MMP25, MMP26, MMP3, MMP8, MMP9, MRGPRX1, MSMP, MTOR, MVK, MYD88, MYLK3, NAGLU, NAIP, NAPEPLD, NCF1, NCR3, NDFIP1, NDP, NDST1, NEK7, NFAM1, NFATC3, NFATC4, NFE2L2, NFKB1, NFKB2, NFKBIA, NFKBIB, NFKBID, NFKBIZ, NFX1, NINJ1, NKG7, NKIRAS2, NLRC3, NLRC4, NLRP1, NLRP10, NLRP11, NLRP12, NLRP13, NLRP14, NLRP2, NLRP3, NLRP4, NLRP5, NLRP6, NLRP7, NLRP8, NLRP9, NLRX1, NMI, NOD1, NOD2, NOS2, NOTCH1, NOTCH2, NOX1, NOX4, NPY5R, NR1D1, NR1D2, NR1H3, NR1H4, NR3C1, NR4A1, NRROS, NT5E, NUPR1, ODAM, OLR1, ORM1, ORM2, OSM, OSMR, OTULIN, P2RX1, P2RX7, PARK7, PARP4, PBK, PBXIP1, PDCD4, PDE2A, PER1, PF4, PF4V1, PGLYRP1, PGLYRP2, PIK3AP1, PIK3CD, PIK3CG, PJA2, PLA2G10, PLA2G2A, PLA2G2D, PLA2G2E, PLA2G3, PLA2G4B, PLA2G4C, PLA2G7, PLAA, PLCG1, PLCG2, PLD3, PLD4, PLGRKT, PLK2, PLP1, PLSCR1, PNMA1, POLB, POMGNT1, POMT2, PPARA, PPARD, PPARG, PPBP, PPP2CA, PRCP, PRDX2, PRDX5, PRKCD, PRKCQ, PRKCZ, PRKD1, PROC, PROK2, PSEN1, PSG9, PSMA1, PSMA6, PSMB4, PSTPIP1, PTAFR, PTGDR, PTGER1, PTGER2, PTGER3, PTGER4, PTGES, PTGFR, PTGIR, PTGIS, PTGS2, PTN, PTPN2, PTPN22, PTPN6, PTPRC, PTX3, PXK, PYCARD, PYDC2, PYDC5, RAB44, RABGEF1, RAC1, RARRES2, RASGRP1, RB1, RBPJ, REG3A, REG3G, REL, RELA, RELB, RHBDD3, RHBDF2, RICTOR, RIPK1, RIPK2, RORA, RPS19, RPS6KA4, RPS6KA5, S100A12, S100A8, S100A9, S1PR3, SAA1, SAA2, SAA4, SBNO2, SCG2, SCGB1A1, SCN11A, SCN9A, SCNN1B, SCUBE1, SCYL1, SCYL3, SELE, SELENOS, SELP, SEMA7A, SERPINA1, SERPINA3, SERPINE1, SERPINF2, SETD4, SETD6, SHARPIN, SHPK, SIGIRR, SIGLEC1, SIGLEC10, SIRPA, SIRT2, SLAMF1, SLAMF8, SLC11A1, SLC18A2, SLC39A8, SMAD1, SMAD3, SMO, SMPDL3B, SNAP23, SNCA, SNX4, SOCS3, SOCS5, SOD1, SPATA2, SPHK1, SPINK7, SPN, SRC, STAB1, STAP1, STAT3, STAT5B, STING1, STK39, STMP1, SUCNR1, SYK, SYT11, TAB2, TAC1, TAC4, TACR1, TAFA3, TBK1, TBXA2R, TCIRG1, TEK, TFR2, TFRC, TGFB1, THBS1, THEMIS2, TICAM1, TICAM2, TIMP1, TIPE2, TIRAP, TLR1, TLR10, TLR2, TLR3, TLR4, TLR5, TLR6, TLR7, TLR8, TLR9, TMED2, TMEM258, TMIGD3, TMSB4X, TNC, TNF, TNFAIP3, TNFAIP6, TNFRSF11A, TNFRSF1A, TNFRSF1B, TNFRSF4, TNFSF11, TNFSF4, TNIP1, TNIP2, TNIP3, TOLLIP, TPST1, TRADD, TRAF3IP2, TREM2, TREX1, TRIL, TRIM11, TRIM14, TRIM31, TRIM45, TRIM55, TRIM65, TRPV1, TRPV4, TSLP, TSPAN18, TSPAN2, TTBK1, TUSC2, TXNIP, TYRO3, TYROBP, UFL1, UGT1A1, UMOD, UNC13D, USP18, USP50, VAMP7, VAMP8, VCAM1, VNN1, VPS35, VPS54, WDR83, WFDC1, WNK4, WNT5A, XCL1, XCL2, XCR1, XIAP, YES1, ZBP1, ZC3H12A, ZDHHC12, ZEB2, ZFP36, ZNF580, ZP3
Column: 10875_2025_1971_MOESM8_ESM.xlsx-inflammatory_response-Unnamed_4

Paper: PMC12804217
